Paper: PMC8800246 (part 1 of 3)
Gene lists read by software from the paper's tables and supplementary files (Rummagene). Names were converted to human gene symbols, whatever the organism studied; row order is not kept.

Column: 13287_2022_2726_MOESM3_ESM.xls-Additional_file_3-Ensembl_ID
Caption: expressed genes (DEGs) at different differentiation time points (12 h,1 d, 2 d, and **3**)  Additional file 3. The data of differentially expressed genes (DEGs) in osteogenic differentiation of MSC at 2d with that at 0 h. the result identified 1291 DEGs in this group
Genes (1268): ZBTB16, RABGAP1, ZNF268, NRG1, VSIR, MT1M, S1PR3, APOD, PLAAT3, MFSD1, TMSB15A, WDR19, SRSF5, CPQ, NRP2, FBLN5, RRAS, CFH, TMBIM1, GREM1, CD44, COL12A1, DNAL4, FCRLB, TUBB3, MAPK3, NTN4, ZHX3, HMGB2, MOK, SVIL, PTPRM, NEXN, CDC14B, PDE5A, FOXN3, MRAP2, STAMBPL1, TXNRD2, MMP28, EVI2A, KIAA0513, FAIM, SORT1, HSPA2, CSE1L, FJX1, SPC24, C11orf96, TNS3, NUAK1, HSPD1, COL11A1, ENTR1, CTSL, PPFIBP2, LEP, KLF9, WHR1, EPHX1, KCTD20, CLIC3, C1QTNF1, ADD3, TMEM64, ACTG2, ERCC2, RTL6, PPP1CB, TPX2, TFPI2, KLHL3, GSTK1, SOCS5, PRR11, TP53I11, FOXC1, H2AX, SPRY2, NGF, CEBPA, IRS2, H2AJ, RPS6KA2, IFNE, RMI2, MGMT, RBPJ, HSP90AB1, DIXDC1, MACIR, TIPE3, SCRG1, RASA1, BHLHE40, DDX10, ARHGAP22, CALB2, ERRFI1, LYPD1, UTP11, NNMT, SCD5, IFITM1, BCL6, CTDSPL, DONSON, KCNK2, GMDS, ROR1, ALG8, RAPGEF1, IRAG1, PAPSS1, ZFYVE21, PKM, RHOB, ANLN, EXOSC3, VCL, TXNIP, PMP22, SHISA2, ASAP3, RUMY2, CDR2, CLIP3, POLA2, EGFR, MPP4, CORO1B, CSRP2, PGAM4, RHOBTB3, TCEAL4, KLHDC2, GADD45A, NEK2, SERPINE2, DEPP1, STMN1, TMEM38B, TOP2A, JPH2, CYBA, KRTAP1-5, CREB5, HSPA9, CDC42EP5, TIGD2, TK1, RABAC1, HIP1, IRS1, CCNYL1, PNP, MCM10, DCAF6, PLPP4, ADCY3, PDCD4, CHSY3, ANGPTL2, NUDT6, COLGALT2, FIP1L1, TTC39C, FAM89A, VGLL3, NSMF, SNRPA1, PRKAG2, VDAC1, MCCC1, SPSB3, NID2, CCT6A, IGFBP5, KIF23, CDKN1C, CTNNAL1, NUDT18, IL6, CUEDC1, CD14, CBFB, LDAF1, LRRC1, SMIM29, YPEL3, DGCR6, STK38, HELLS, CYB5R3, FOXO3, ZEB1, UBE2C, YIF1B, APCDD1L, PDLIM1, SMOC2, ABI3BP, PARM1, CLEC3B, SSH3, COL8A1, IGF2, JAZF1, PLCB1, SMTN, TUBA1C, DMPK, WDR4, MCUB, PLXNA2, DLC1, FMO2, FMO3, PDE8A, KCNT2, PRKCA, COPRS, HNMT, NLGN1, MID2, MYO19, SLC9A7, FNDC1, CYB5R2, EYA1, RAB31, OLFML3, ESM1, SORBS2, ATOH8, SMC4, PFKP, SBSPON, CAT, MARCKSL1, HDAC2, MLPH, DCBLD2, TAX1BP3, CIART, DHRS3, TMEM91, DDOST, EXO1, MRPL17, TENT5B, FAM110B, CACYBP, ACOT2, BDNF, DCTN1, RRAGB, ANKRD37, SOX9, SORBS3, EFHD1, DCXR, SLC44A1, LRRN3, FBXO32, HOXA9, SNTA1, ARHGAP10, FBN2, APOB, ADH5, IGFBP3, TCEAL1, RGMB, STAT5A, NUP62, LOXL3, UGDH, POPDC1, BAIAP2, RBM12, KIF14, VMO1, MZT1, CYTH3, ECM2, PITPNC1, PRMT6, ZWINT, CDKN2C, ARID5B, RAVER2, TAGLN, NUP188, MAP4K4, LMO4, CYP39A1, CES1, PCNA, GPX1, GAP43, CCNA2, SGK1, RAF1, RAMP1, PDCD1LG2, CKS1B, HSPB1, DDIAS, RASSF7, SCNN1A, GGT5, OPN3, FSTL3, SPRY1, ADAM19, LXN, PKMYT1, IFI27L2, IFITM3, TUT4, UAP1, POLQ, HNRNPAB, FBLN2, TUBB4B, MOCS1, LDB2, NPR3, DOCK2, CERS6, BCAT2, SORBS1, DTL, ADAMTS1, RAP2A, C1orf122, BRINP1, PPP1R2, NET1, SEMA3A, PLPP1, PSMD2, MSH6, LMNB2, ST6GAL1, EHD2, ARHGEF3, KLF15, MCM2, PLAAT4, HNRNPH2, ARHGAP21, AK5, FGF7, ID3, CXCL12, UBE2T, SNRPN, LEPROT, SPDL1, PLAT, SMOX, POFUT2, CFLAR, GDPD5, PCK2, ADAMTS6, COL8A2, HSPA8, FAM20C, POLR3A, PRICKLE1, EBNA1BP2, RAD51AP1, C19orf12, NBPF9, CCL26, TRAK2, SLC67A1, RANBP1, GABBR2, PNPLA2, CDKN3, THNSL2, BAMBI, LBH, GFRA1, UBE2H, MELK, PTBP1, CBLN2, LIMS2, GNG11, COMP, EBPL, EFEMP2, TNFAIP6, RNF144B, SOX4, SRPX2, SLC22A23, NCAPD2, SSB, TSHZ1, GADD45B, PFAS, SLC40A1, CDCA7, FBLN1, EXOSC8, C1RL, ATF4, ABCA8, RAB11FIP1, LRRC17, RASD1, NUP205, SELENOP, BOLA2, PCLAF, ANXA10, G6PD, PTGER2, TSC22D3, MLLT11, RCAN2, CKB, HSPB7, CD302, ILF3, HCFC1, CLDN11, GBP2, CDC25A, PLK4, SERTAD2, PLCXD1, NRBP2, CKAP2L, DNMT1, NEMP1, DUSP23, H2AZ1, GMNN, PSMC3IP, PSG3, KIF20A, DACT1, PORCN, PROSER2, PTGES3, NHS, SLX9, SERTAD4, CAMK2N1, GHR, MAP1LC3A, RHOD, NETO2, CEP41, CA12, MME, FOSL1, COX7A1, TBCK, RFTN2, CRABP2, LMCD1, TNFAIP3, ZP3, AZI2, TTC4, GINS2, C14orf93, OCIAD2, CORIN, LIG1, MNS1, MATN2, SLIT2, GSTA4, UHRF1, FOXQ1, PTK2B, PTTG1, CXCL16, FOS, CIDEC, MSRB1, STAT4, FRZB, TGFB1I1, CKAP2, WWTR1, CD59, IDNK, MYO6, TOB1, FOXO1, UBE2E3, FTH1, TTK, DLX1, NFIA, MAP3K7CL, KAZALD1, CDC45, TMEM204, OPTN, ADRA1B, GPM6B, POC1A, PLCD1, MSANTD3, FGF5, GPRC5A, STIP1, TSPAN18, IFNGR1, LSAMP, BMP6, ACSL1, TBC1D16, STIL, TCTA, CDCA4, IL10RB, RGS4, PTX3, TACC3, TMEM205, SPIN4, E2F2, ECHDC2, MTHFD2, CCNB1, FHL1, LSM5, SKA1, CCNB2, ALCAM, ENAH, CENPW, TMEM131, NUPR1, C5, HES4, GAS1, RAI14, SOX13, UST, CABLES1, SLC16A4, ECI2, PPARG, DDIT4, SH3RF3, ART3, HSPB3, LGMN, GPSM2, POLE2, ACOT1, DCLK1, GLRX3, PCDH18, ITGA10, AOX1, DUT, AGTR1, TRIM38, DOCK10, PLAU, ABCC4, PAMR1, SLC4A4, HPS5, AFAP1, ANGPT2, IRAK3, LHFPL2, SMAD9, EPAS1, LGR4, APOBEC3B, CCN4, LRR1, WASF3, MRPL3, SH3RF1, HLA-DMA, VCAN, AURKA, GLIPR1, RPA3, RRM1, TPD52L1, PRIM1, CYBRD1, ACAN, TEX2, ADH1B, STK24, SAP30, RFC5, PLAUR, PDGFD, HS3ST3A1, CENPK, PBK, IGFBP2, SSPN, SAC3D1, NFIL3, PDXP, SCD, RGCC, ASB5, ANKRD35, PCSK5, RAB11FIP3, CCDC102A, RAB13, HAS2, MCM5, ABCC3, KYNU, IFI6, SPINT2, ABTB1, RNF217, TMEM47, SLC38A2, ADARB1, SAA1, PPP1R14A, CDC42EP4, TMEM42, KIF2C, PCDH7, STAT2, CDCP1, KLHL24, HEG1, SH3PXD2A, PDGFRL, CD24, SLC25A5, AEN, TYMP, MCM7, PROS1, TNIP1, HPRT1, SSBP2, TNPO1, ITGA1, CPA4, HIF1A, SERPINF1, FLG, OSBPL5, ACSS2, COMT, BUB1, BRIX1, OLAH, TRIB3, SERPINA3, FCMR, RGMA, KRT34, LMNA, ENOSF1, TLN1, SLC14A1, SPC25, KIAA1549L, PLAC8, MYL9, KHDRBS1, STON1, SELENBP1, CCDC92, TRMT5, MAOA, CNN2, IFITM2, CENPE, DDX21, PHLDA1, RAB11FIP2, JAM2, DEPTOR, RNF19A, CLASP1, EDNRB, AEBP1, NUP35, GPER1, ALPL, PSMB10, SMAD6, ZBTB47, PSD3, BDKRB1, TMEM119, MFGE8, C11orf87, KIF18A, ALDH4A1, ATAD2, ALDH2, ABHD4, FAM171A1, PPP1R3C, SNRNP70, IMPDH2, LRIG1, NPAS1, CEP55, KRT7, SGO2, SURF4, COPS8, ITGA2, FEZ2, MEDAG, MFAP4, C1orf198, SLC46A3, MT1X, BTG2, CRISPLD2, FANCI, TYMS, TUBB2B, KCNMA1, TAGLN2, GASK1B, LIMA1, ALDH3B1, ENDOD1, NICN1, HNRNPH3, CDH2, ENO2, SMARCD3, SLC26A6, STX1A, FIGNL1, CLCC1, HBEGF, DCK, FNBP1L, ADSS2, LIMCH1, PABIR2, PHACTR2, SMS, CFD, ADM, SLC27A1, CBLB, SSH2, THRA, KCNK6, HERC4, FZD4, MCM4, KIF4A, FKBP5, MEST, CCNF, TP53INP2, NEO1, KRT81, UQCRC1, SOX11, VPS51, AKR1B10, SUSD2, JAG1, MAMLD1, WFDC1, LRP8, TXNRD1, EVA1A, NT5C2, CENPM, HACD2, THBS2, CDCA3, MMP23B, DECR2, CZIB, WDFY2, TMEM158, EMP1, SLC4A7, LMOD1, BCL3, SMOC1, RCBTB2, CCND1, SLC1A3, HSPH1, PALLD, MXD4, ME2, FERMT2, ITGA5, BEX3, MND1, NFKBIA, FCGRT, CDC20, CCNB1IP1, VIT, DDX39A, TMPO, MALL, PSMD12, TUBA1A, GDF5, ID1, RNF141, PTGR3, ACTC1, SERPINB2, DCUN1D4, SLC16A5, E2F7, ARMCX2, DAPK1, CCDC107, ING2, NR2F1, NREP, TUBG1, BCCIP, ELF1, ASPM, ECHDC3, UBASH3B, TMEM200A, RFC3, HMGA1, DSTN, ITGBL1, ADH1A, UCK2, CPM, THOP1, STRADB, PRNP, TIMELESS, GPX3, PKIA, NT5E, CSRNP1, TSPAN13, RNF115, PDXK, ETV5, UBR3, CENPN, UBE2F, REV3L, WDR12, DIAPH3, KPNA2, NINJ1, SYNJ2, GPR68, RTL10, OIP5, GPNMB, EPHB6, TFDP1, RAB27B, RTN4, GABARAPL1, DCN, CISD1, PDGFC, CSTF3, RCAN1, NDC80, FPR1, CENPV, HAPLN3, NOL6, EZH2, GSN, CEBPD, DBNDD2, PLXNB1, PALM, LEPR, EGR1, POSTN, INTU, SBDS, ZRANB1, SMAD3, TENT5A, TM4SF1, CRYAB, RXRA, H1-2, PODXL, RAC2, INSYN2A, GCHFR, DEPDC1, TCEA2, TPR, HYLS1, KRT19, CDC25B, KCNB1, PTPRF, AURKB, ILF2, MICAL1, RGS2, FEN1, ZFP36L2, CARD10, CBS, CNN1, ACSL4, LOX, DHRS7B, OLFML2A, MUSK, HNRNPD, STX6, CDCA5, ADAP1, PIMREG, LMBRD1, RPL31, CMTM8, ASS1, TGM2, MYL5, C2CD2, SH2B3, BUB3, MTARC1, SACK1D, MTSS1, FANCD2, WRNIP1, SRSF2, ODC1, MAD2L1, SH3RF2, MKX, KLK1, GTF2F2, SS18, FZD5, CHST7, WNT5A, ZFP36, ADAMTS2, RNASE4, SELENOM, SOD3, RCC2, FAM107A, ENC1, NUCLEOLIN, ECI1, NCAPG, MCM3, PTN, NPC1, LAYN, C1QBP, GPX7, TMEM106C, F2RL1, IVD, SLC38A1, MYOM1, C1GALT1, RBMS3, PSMD14, CCN2, KCNJ2, IGF2BP3, PDE4B, PIK3IP1, CYP2U1, LY96, HJURP, HLA-E, ITSN1, H4C3, CYP27A1, COX17, NT5DC2, ANG, NEIL3, IMPA2, GPC4, TPI1, TBX15, COL6A1, NFIX, ASPH, DCUN1D3, NDP, MCM6, BNIP3L, FGF2, SLC48A1, SLC2A8, IMP3, TRAM1, APOL3, HMMR, RRM2, PAICS, HMBS, B4GALT5, APOL2, NIP7, ABL1, OMD, FOXM1, PODN, ANGPT1, TPM2, PRUNE2, SAT1, NME1, ERCC6L, MMP7, ALYREF, SNAI2, CDK4, PNMA2, MMD, UGP2, DRAP1, KIF11, MATN3, CDC123, AAMDC, SERPING1, NUSAP1, LPAR1, NEK7, PIK3R1, SGO1, GJA1, TP53I3, SIX1, SDC1, HNRNPM, BZW1, GDF15, TRIB1, GLS, SLC20A1, SCRN1, SPOCK1, MAFB, CENPF, RYBP, PDK4, SPHK1, DLGAP5, HROB, MMP2, PTGER4, HOMER3, UNC93B1, GFPT2, RPP40, HOXA6, LRRFIP2, PRRX2, MICAL2, PDE7B, DUSP1, PRC1, SESN1, ACLY, PRR7, RSPO1, NRP1, PC, INIP, GTSE1, UBAP2, HSPE1, PSG5, DNAJC9, RPS4X, STEAP1, ARHGEF19, BOLA3, KIF20B, TIMP4, RFTN1, DPYSL3, COL6A3, HNRNPA2B1, CKS2, ACTA2, DTNA, MAP2K2, TMTC1, ARPC3, STOM, GPX4, SLC41A3, FHOD1, ISG20, CDK1, TRIP13, ZNF395, HES6, SLC44A2, COPZ2, CREG1, JUN, RECK, NINJ2, MLF2, MYO1C, ISG15, CTSK, IFRD2, PLOD2, TUBA3D, GK5, FMN2, LPXN, C1QTNF5, RAB9A, PIR, MSRB2, MKNK2, MID1, ARRDC2, TIAM2, LYAR, N4BP2L2, HCFC1R1, NCEH1, IER3, DKC1, SVEP1, CYB5A, PSMG1, BIRC5, C5AR1, DDAH1, POLR1C, NR1H3, AXL, ELL2, DMD, CDCA8, RPL39L, FBXO6, SEPTIN4, CMC2, YPEL2, TNFRSF19, RFC4, SLFN11, LYRM1, RTN2, PARVB, GPD1L, PDLIM7, FAM43A, ADGRG1, MAN1C1, PLEKHA1, MANF, TBL1X, USP53, LYSMD2, WTIP, NTM, CAD, PTGIS, PRKD1, PLAC9, IFI44, SWAP70, TSC22D2, WBP1L, GLA, COLEC12, SERPINE1, LHFPL6, MFAP5, B3GALT2, TRNP1, PPFIBP1, CREB3L2, FBXO5, RASL11A, CENPA, ANKRD1, QSOX1, PPP1R14B, CALCOCO2, TSPAN31, ROR2, ARL6IP5, NIBAN1, COL15A1, CCL2, GSTO1, PROCR, CCDC34, TCEAL3, SETBP1, IRAK2, ADAMTSL1, HSP90AA1, MARCHF2, RACGAP1, NMB, HMGN2, HPCAL1, PINK1, ORC6, ALDH6A1, OPLAH, VEGFC, RTTN, RPS29, SLC25A23, SEPTIN5, JOSD2, HOXC8, ADAMTS9, DHX9, CCT2, FOXD1, HSPB2, AKAP13, UGCG, CORO6, SYDE1, SPATA20, EXT1, GAS6, PDE1A, ALDOC, PGM1, BTG3, KCNMB1, NEDD9, PCOLCE2

Column: 13287_2022_2726_MOESM3_ESM.xls-Additional_file_3-GeneName
Genes (1275): GFRA1, EZH2, APOD, PALM, CBLB, PSD3, NDC80, EVA1A, VIT, MOCS1, ISG20, ACSS2, POLE2, HDAC2, TPM2, RFC5, SAP30, CNN1, THNSL2, DCK, RRM2, NR2F1, NUDT6, EFEMP2, C1orf122, MAFB, NUCLEOLIN, DHX9, SACK1D, TSPAN18, TP53I11, SPRY1, CBFB, DGCR6, C5AR1, SLC38A2, CENPE, NLGN1, COL6A3, CDC42EP5, HSP90AB1, FBXO5, MANF, GHR, PDGFC, FEZ2, ERCC6L, RUMY2, TBX15, PDCD1LG2, ARL6IP5, SGO1, FOS, SAC3D1, KIFC1, TXNRD1, ERCC2, SSH3, MAOA, DOCK10, STRADB, TMTC1, PDGFD, TSPAN13, TUBA1C, UQCRC1, TMEM91, NREP, PLXNB1, RNF141, SELENOP, MPP4, ZRANB1, SOX9, FBLN1, TSC22D2, BNIP3L, PIR, PLEKHA1, IRAK3, PABIR2, CRISPLD2, MFGE8, PRRX2, FANCI, RAMP1, TUBG1, ANGPTL2, DUT, NFIL3, AFAP1, IFI6, YPEL3, ARHGAP10, STAMBPL1, RAPGEF1, CABLES1, ZNF268, CSRNP1, CLIP3, WTIP, RGS4, STX6, RRAS, RFC4, ZHX3, PPFIBP2, BAIAP2, PDGFRL, ETV5, TBCK, HOXA6, SLC27A1, ODC1, RGCC, SLC44A1, DCUN1D3, IFRD2, RABGAP1, PTGER2, CREB3L2, CREG1, SLC16A4, SPC24, N4BP2L2, STON1, ELL2, CDC123, TRMT5, SYNJ2, ASAP3, GPER1, MEDAG, PSMD14, SCRG1, PLCD1, VPS51, NEK2, LBH, OLAH, GMDS, TIMP4, STEAP1, APOB, FMO2, KIF20B, ECI1, CTSK, MKNK2, PLAT, GCHFR, NEDD9, HSPH1, DDX39A, YIF1B, FAIM, RPL39L, GDF15, H2AX, CCNB1, ACTG2, PDE1A, CEP55, ROR1, TMEM64, CIART, OPTN, KCNMB1, MAD2L1, H2AZ1, PDK4, COPZ2, HS3ST3A1, RABAC1, WRNIP1, SLC25A5, CDC25A, MT1X, SLC48A1, CPM, SMOC2, RACGAP1, RFTN1, POLR1C, BCL6, MFSD1, ECHDC2, PLAAT4, CRYAB, CTDSPL, NEMP1, AXL, LIMA1, TMEM119, MID1, TUBB3, CCND1, NT5C2, RASA1, PTN, DMPK, VGLL3, TK1, SLC20A1, CDC20, PSMB10, TIGD2, TTC4, TIPE3, RAB11FIP1, AK5, HSPB3, LMO4, H2AJ, HOXC8, DHRS3, PRNP, HNRNPAB, SSH2, HCFC1R1, SH3PXD2A, PODXL, CD24, HEG1, VMO1, SRPX2, SGO2, NGF, SAT1, CFD, BTG2, HIP1, SSPN, ITGBL1, F2RL1, SLC40A1, DEPP1, EPHX1, ABTB1, GFPT2, ZEB1, CORO6, PDXK, IRS1, SLC25A23, NPAS1, RAI14, POPDC1, FHL1, PRKCA, ORC6, STK38, LEP, ENAH, SCD5, CHSY3, CENPA, CLASP1, MRPL17, SMC4, ADAMTS1, YPEL2, POC1A, E2F7, UBE2C, INTU, MME, ABL1, HCFC1, SPRY2, ROR2, RAB11FIP3, PLK4, CYB5R2, PDE4B, RPS29, SORBS3, SH2B3, DDIT4, TMEM47, SPDL1, POLA2, G6PD, USP53, APOL3, MLPH, GLS, C19orf12, TMEM200A, LEPROT, CA12, CEBPD, UBR3, SVEP1, HPCAL1, CDKN1C, NID2, RFTN2, ADGRG1, HSPE1, FOXM1, IGFBP5, ASPM, ILF2, CTSL, FPR1, SKA1, LYRM1, JOSD2, ABHD4, KCNK6, LHFPL6, LAYN, PTGR3, PROS1, CPQ, CSE1L, MATN2, LXN, MYOM1, SESN1, CIDEC, GPX1, IFNGR1, MAPK3, DDX10, CKAP2L, LIMS2, STX1A, ARHGEF19, UBE2F, GPD1L, FIP1L1, DHRS7B, TSPAN31, EPAS1, ARHGAP21, TNFRSF19, MCM6, SBDS, FTH1, LRR1, ZWINT, NPR3, ACAN, GREM1, EFHD1, TACC3, THBS2, APOBEC3B, EXOSC3, KHDRBS1, ADCY3, CCNYL1, CCDC102A, ALYREF, WWTR1, TFDP1, THOP1, DONSON, MCCC1, H4C3, SLC4A4, MTSS1, SPSB3, HPS5, FIGNL1, SCD, CDKN3, TMEM205, TMSB15A, COMT, TMPO, GABBR2, PLAU, JAM2, IGF2BP3, MTARC1, CCT2, CENPF, MOK, KCNK2, SEPTIN4, KIF4A, RNF144B, DLX1, PFKP, KRTAP1-5, DMD, CKS2, CSTF3, JUN, ADH5, TAGLN, PLCB1, BCL3, TMEM38B, ATOH8, UGP2, TOB1, ANGPT2, ZBTB47, EGFR, CXCL12, CXCL16, KLK1, AKAP13, SH3RF2, BEX3, HSPA8, HLA-E, NCEH1, UST, LMCD1, NSMF, CKB, LPAR1, RYBP, AKR1B10, PRMT6, BTG3, FGF5, NTN4, TGM2, FAM107A, IFITM3, MID2, GPC4, TUBA1A, ABCC4, CD14, IVD, STK24, TM4SF1, TRIB3, CYBRD1, LDAF1, PC, ECHDC3, ANLN, PHACTR2, ANKRD1, ANG, ZBTB16, UBASH3B, SNRPN, TNPO1, POLQ, RAVER2, OIP5, B3GALT2, CYP39A1, GMNN, WASF3, MSRB1, RNASE4, SOX13, EGR1, KCNMA1, RASSF7, FOXC1, MEST, ADAMTS9, UCK2, SCRN1, IFNE, NEIL3, SLC46A3, EDNRB, SMOX, DTNA, SAA1, IRS2, CLCC1, SLC16A5, VCAN, VDAC1, CENPN, MND1, LMBRD1, PIK3R1, SDC1, RASD1, HMGB2, DCLK1, C1GALT1, CBLN2, IGFBP3, IRAG1, NFIX, KRT19, RAP2A, FCRLB, MUSK, FOXQ1, NFIA, REV3L, ADAMTS6, TRAM1, IL6, UHRF1, GTF2F2, ING2, TTC39C, JPH2, FAM89A, GLRX3, PSG5, HMGN2, AOX1, FBXO32, KYNU, ABCC3, SLFN11, SRSF5, TSHZ1, HNMT, BOLA3, PRIM1, TBL1X, INIP, KLHDC2, CDK4, RAB31, PDCD4, PCNA, ABI3BP, ITGA2, GAS6, HSPB1, MYL5, NOL6, HMGA1, ID3, ZFP36L2, KIF14, RTTN, RGMB, MFAP5, FJX1, NUAK1, CD59, GJA1, PNPLA2, DUSP1, E2F2, C5, COX7A1, PLAC9, CCT6A, HES4, WBP1L, IFI44, PLPP4, ASS1, MAMLD1, SH3RF3, CSRP2, MAP2K2, NRBP2, ADAM19, KIAA1549L, PSMD12, TUT4, DTL, CBS, HNRNPA2B1, PDE7B, PRKAG2, CYTH3, TNFAIP6, TMEM158, MSANTD3, KCTD20, AZI2, PNP, MGMT, NMB, CAT, RPS6KA2, PIMREG, MCM4, RTN2, TMBIM1, S1PR3, C1QTNF5, CDH2, MAP3K7CL, FANCD2, MARCHF2, DLGAP5, PBK, NIBAN1, ANKRD37, CHST7, MRAP2, NET1, SMS, TRIB1, SWAP70, DNAL4, HNRNPM, TRIP13, KCNT2, SERPINF1, EVI2A, PROSER2, AGTR1, NTM, MAN1C1, PITPNC1, LDB2, GPX7, MYO19, ZFYVE21, CENPM, NINJ1, EYA1, SMAD3, ATP6V1G2, CFLAR, NINJ2, GAS1, HYLS1, HSP90AA1, PPP1CB, C1orf198, FAM171A1, FOXN3, NCAPD2, CEBPA, DCXR, DNAJC9, HSPB7, ASPH, IMPA2, TNFAIP3, FLG, ENOSF1, ANXA10, HOMER3, PRR11, RFC3, PODN, CALCOCO2, WHR1, CAD, GSTA4, MATN3, IFITM2, CDCA7, CORIN, OMD, HERC4, KRT7, PPP1R2, PSMG1, GK5, PTK2B, NUDT18, TMEM42, PLPP1, SEPTIN5, DNMT1, TUBA3D, PTPRF, SERPINB2, FNBP1L, UTP11, TUBB, PKM, SSB, DDR1, ADRA1B, PCLAF, CFH, SUSD2, RPP40, TYMP, EXOSC8, HAS2, SURF4, PTTG1, HPRT1, CENPV, FRZB, CEP41, CMTM8, MT1M, RNF19A, DACT1, RCC2, POLR3A, CCL26, CALB2, BUB1, FMN2, RPS4X, CES1, SBSPON, HSPB2, CLDN11, RBM12, RAB11FIP2, FERMT2, TUBB2B, FOSL1, KIF23, LOXL3, CTNNAL1, SNRPA1, VCL, NUP35, LSM5, LRRFIP2, TCEA2, ENC1, FAM110B, EXO1, IGF2, RHOB, CCNA2, CYB5A, GSTK1, SMAD6, SOCS5, TMEM106C, ITGA5, SERPINE2, IER3, VSIR, SLC44A2, TEX2, LPXN, COL15A1, LRRC1, DCUN1D4, MMP7, IMP3, GDF5, ZFP36, GDPD5, NHS, BDKRB1, GPX3, ACTC1, DCN, FBLN5, FCGRT, PKMYT1, MMP2, NEK7, HNRNPD, SERPING1, NUP188, SPIN4, HMBS, FNDC1, ASB5, PDE8A, PDLIM7, CKAP2, PDE5A, PFAS, ALDH6A1, NUSAP1, TRNP1, PIGW, COL6A1, MCM10, INSYN2A, GABARAPL1, SOX11, TPI1, DLC1, RRM1, TCTA, RCAN2, MAP4K4, IMPDH2, UGDH, RTN4, GPR68, PTGIS, RAB13, LGR4, MARCKSL1, BRIX1, SLC9A7, DIAPH3, COL8A1, NRP1, ACSL4, HJURP, CDKN2C, EBNA1BP2, LOX, ECI2, GNG11, GPX4, ENO2, PTX3, FOXO3, CZIB, KLF9, NEO1, GPM6B, FAM43A, CENPK, PLOD2, KPNA2, NICN1, SHISA2, DDOST, ADD3, MZT1, RASL11A, TMEM131, ME2, KLF15, TYMS, DAPK1, SIX1, TIAM2, PSMC3IP, CD302, SLC4A7, MICAL1, CPA4, ID1, TPX2, PLCXD1, GPSM2, ENDOD1, SCNN1A, DDAH1, UGCG, CDCA8, FGF2, H1-2, RAB27B, ORAI1, DOCK2, ENTR1, RNF217, RHOBTB3, LRRN3, SVIL, MAP1LC3A, PINK1, ZNF395, KCNB1, ADM, MLF2, RMI2, ADSS2, SOD3, MCM3, HOXA9, FMO3, NT5E, TUBB4B, FBLN2, C11orf96, KLHL3, SPC25, MCM5, SLC26A6, FOXO1, STAT5A, TSC22D3, EBPL, LRIG1, JAG1, ESM1, LEPR, PLAAT3, RPL31, BMP6, LIG1, IFITM1, NETO2, BIRC5, SPINT2, EHD2, CDR2, NFKBIA, GAP43, GTSE1, CCNB2, CYP27A1, TNS3, FHOD1, GASK1B, ITSN1, ANGPT1, APOL2, GPNMB, CCL2, C14orf93, PAPSS1, TP53INP2, RNF115, PARVB, MKX, LSAMP, STAT2, GGT5, CARD10, PPP1R14A, MLLT11, DECR2, NDP, RXRA, ARMCX2, CYB5R3, BOLA2, TRAK2, MNS1, AAMDC, SNTA1, ALDH2, CDCA3, ARHGEF3, HNRNPH2, HROB, STAT4, PLXNA2, ACTA2, SERPINA3, FZD4, CYBA, ITGA10, STMN1, CERS6, PRC1, BZW1, KIF20A, ACOT1, PNMA2, OLFML2A, NUP205, FZD5, GPRC5A, CDC14B, CNN2, PPARG, CKS1B, PTPRM, MSRB2, ADAMTS2, ACLY, CDK1, SNAI2, TTK, FKBP5, MFAP4, PALLD, SERPINE1, OCIAD2, ADH1A, TLN1, TIMELESS, OPN3, UBE2E3, KLHL24, TMEM204, PPFIBP1, HBEGF, PIK3IP1, SLC38A1, SNRNP70, SELENOM, KAZALD1, PAMR1, CLEC3B, MRPL3, FCMR, PCOLCE2, UBE2T, SORT1, HSPA9, PLAUR, SMIM29, MALL, LMNB2, MYO1C, TCEAL4, UBAP2, OPLAH, QSOX1, ART3, OLFML3, SLX9, NNMT, TP53I3, RRAGB, CUEDC1, SPOCK1, ARRDC2, ILF3, NRP2, KRT34, MSH6, TNIP1, ADAMTSL1, PARM1, SLC2A8, ARID5B, NR1H3, BCAT2, TPD52L1, IDNK, SEMA3A, HACD2, MTHFD2, STIL, COL11A1, RTL6, RAC2, RTL10, SMARCD3, FSTL3, MMD, COL8A2, SH3RF1, MELK, FEN1, DPYSL3, RAD51AP1, HMMR, EXT1, TXNIP, RGS2, PRUNE2, MICAL2, PKIA, SLIT2, TENT5B, SERTAD4, PRKD1, ARPC3, ALPL, B4GALT5, DDIAS, CCN2, NPC1, RANBP1, ALDH3B1, NBPF9, SYDE1, KIAA0513, IL10RB, BHLHE40, GADD45B, LYAR, CDCP1, HLA-DMA, CCDC34, MYL9, COLGALT2, HES6, RCBTB2, PSG3, SERTAD2, IRAK2, PORCN, LMNA, CREB5, KCNJ2, MACIR, DSTN, TAGLN2, TXNRD2, FBXO6, SOX4, PCDH18, ALCAM, GADD45A, IFI27L2, EMP1, SSBP2, MYO6, C1QTNF1, RHOD, RAF1, NCAPG, GBP2, MXD4, RBMS3, CCNF, CCN4, C11orf87, WDR4, BCCIP, RBPJ, DUSP23, CDCA5, PRR7, CRABP2, PRICKLE1, UNC93B1, SORBS1, HNRNPH3, MCM2, SLC41A3, ISG15, LYSMD2, DKC1, CDCA4, TFPI2, NRG1, DBNDD2, RAB9A, NIP7, HAPLN3, PPP1R14B, BDNF, TCEAL3, PTGER4, WNT5A, CCDC107, HSPA2, BRINP1, PTGES3, RPA3, FBN2, BUB3, ANKRD35, PMP22, BAMBI, GLIPR1, COMP, TCEAL1, AEN, NME1, DIXDC1, CISD1, MCUB, RECK, POFUT2, GINS2, DCTN1, SETBP1, CLIC3, ARHGAP22, THRA, TBC1D16, VEGFC, RCAN1, RGMA, APCDD1L, CYP2U1, TRIM38, WDR12, GSTO1, KIF2C, CACYBP, CCNB1IP1, ALDH4A1, COX17, SMOC1, ELF1, CMC2, ECM2, UAP1, SELENBP1, KRT81, CD44, DEPDC1, ABCA8, NEXN, C1RL, POSTN, ERRFI1, IGFBP2, STIP1, GLA, COPRS, AURKB, ALG8, SGK1, MMP23B, CAMK2N1, PROCR, ATAD2, CENPW, PCDH7, RSPO1, DEPTOR, SMTN, ATF4, EPHB6, COLEC12, STOM, TOP2A, LRP8, COPS8, ACOT2, ADARB1, JAZF1, OSBPL5, NUP62, SMAD9, AURKA, ADH1B, ADAP1, SORBS2, LMOD1, ST6GAL1, TENT5A, KIF11, PGM1, SRSF2, HELLS, CORO1B, LYPD1, KIF18A, LY96, PCSK5, CDC45, C1QBP, PLAC8, SPATA20, PPP1R3C, PDXP, ALDOC, ACSL1, B3GALT4, SLC67A1, TPR, SS18, FAM20C, CCDC92, FGF7, HSPD1, AEBP1, LHFPL2, PCK2, TAX1BP3, MMP28, SLC14A1, PGAM4, HIF1A, C2CD2, PTBP1, ZP3, PHLDA1, LIMCH1, SLC22A23, PAICS, SPHK1, PDLIM1, TGFB1I1, DRAP1, ITGA1, UBE2H, NUPR1, CDC42EP4, GSN, PSMD2, CDC25B, DCAF6, WDFY2, WFDC1, FOXD1, MCM7, COL12A1, DCBLD2, NT5DC2, WDR19, SLC1A3, LRRC17, DDX21, LGMN
